Gene lists read by software from the paper's tables and supplementary files (Rummagene). Names were converted to human gene symbols, whatever the organism studied; row order is not kept.

Genes (13): ACE2 CD4 CD55 CD81 DPP4 F11R HAVCR1 ICAM1 LAMP1 NPC1 PVR SLC10A1 TFRC
Column: v1.xml-Table_1-Receptor

Paper: PMC4982367
